Gene lists read by software from the paper's tables and supplementary files (Rummagene). Names were converted to human gene symbols, whatever the organism studied; row order is not kept.

Genes (115): SKIC3, HNRNPR, ERLIN1, RAB35, PNISR, RPL18, CNOT3, DDX19A, SMC4, CNOT10, SMC3, OSBPL8, RPL9, TRA2B, VARS1, PSMD2, RBM15, OAS2, CNOT8, ARCN1, RPL27A, SMARCA2, CPVL, RSRC1, CAVIN2, S100A8, IPO5, EFTUD2, THRAP3, ATP5F1C, RPS26, CAPZB, SERF2, UBB, CAT, COPB2, SLC25A11, CCDC88A, FBL, COPB1, CNOT7, CNOT11, EEF1E1, CNOT6L, CNOT12, CNOT1, SPRR2E, LBR, ESYT1, CPSF6, MTHFD1, CP, MYH9, LARS1, AHSG, PSMD3, RPL37A, GPATCH8, NUDT21, RPL23, HSPA4, S100A9, DNAJA2, RPL29, CNOT6, AHSA1, ITIH4, PSMB4, OBI1, RPL21, RPL6, CDC123, SDHA, CS, FGG, HP, CNOT2, USP7, PSMA7, SKIC2, COXFA4, RPL5, CLTC, CAPZA2, SNRPE, ADAR, PRKDC, DSP, CAPZA1, SMC1A, ETFA, DLD, NUCKS1, CAND1, NCAPH, DHX9, HSD17B11, SBSN, EEF1G, C4B, BAG2, HTATIP2, VDAC2, YARS1, PRSS1, AFM, CTBP1, RPS9, PIP, DNAJC13, SUCLG1, CNOT9, ANXA2R, OXA1L, RPL4
Column: 41467_2024_46665_MOESM16_ESM.xlsx-CNOT3_interacting_proteins-TOTAL_170_proteins

Genes (49): LUC7L3, RPS8, H2BC12, RPL15, RPL19, RPL23A, RBM39, MCM4, HRNR, P4HA1, H2AC12, TRIM21, HSPA8, RPS4Y2, RPS11, RPL28, HNRNPA1, RACK1, RPL32, DDX5, H4C1, RPL17, RPL10, RPLP0, VDAC3, RPS23, RPL8, RPS4X, TMEM263, DDX17, RPS2, HNRNPU, ARGLU1, ASS1, RPL3, ALDOC, H3-3B, LUC7L, EPRS1, PARP1, FLG, LUC7L2, PHB1, HSP90B1, RPL24, ATP5F1A, EIF4A1, RPS3A, RPL12
Column: 41467_2024_46665_MOESM16_ESM.xlsx-CNOT3_interacting_proteins-Unnamed_1

Paper: PMC10943099
